Source: Rummagene, which extracts columns of genes from supplementary tables. Genes are given as human symbols even where the study used another organism, and not in the table's order.

Genes (35): APC, ATM, ATR, BRAF, BRCA1, BRCA2, CDK12, CYLD, ERCC5, ERF, FAT1, FOXA1, ID1, KMT2C, LSAMP, MSH2, MSH6, MTCH2, MYC, NCOA2, PAPSS2, PIK3CA, POLE, PTEN, RB1, SETBP1, SPOP, THADA, TMPRSS2, TP53, TP53BP1, TTL, WHR1, ZFHX3, ZMYM3
Column: 41598_2024_Article_57566.nxml-Table_1-Genomic_impacts

Genes (34): APC, ATM, ATR, BRAF, BRCA1, BRCA2, CDK12, CYLD, ERCC5, ERF, FAT1, FOXA1, ID1, KMT2C, LSAMP, MSH2, MSH6, MTCH2, MYC, NCOA2, PAPSS2, PIK3CA, POLE, PTEN, RB1, SETBP1, SPOP, THADA, TMPRSS2, TP53, TP53BP1, WHR1, ZFHX3, ZMYM3
Column: 41598_2024_57566_MOESM1_ESM.docx-3-Genomic_impacts

Paper: PMC10987561
